Paper: PMC6675133
Source: Rummagene, which extracts columns of genes from supplementary tables. Genes are given as human symbols even where the study used another organism, and not in the table's order.

Column: pntd.0007566.s005.xlsx-monkey_lungs_transcriptome-Unnamed_2
Caption: monkeys, 824 genes were significantly increased whereas 353 genes were decreased. (Fig 2D and **S1 Table**)  Tissue RNA-Seq analyses of mouse and monkey in response to C. neoformans infection.(XLSX)  Click here for additional data file
Genes (1056): KIF4B, OLFML3, C2CD4C, SNCB, CRY2, CCNB2, HSPA4, ECE2, TLE1, HYOU1, RAB17, PARM1, PLCG2, AGR2, NLN, PROCR, DAPP1, CAPN8, CDCA8, LCN2, TNS4, KIF12, RAB7B, BCAM, ADHFE1, TSPAN7, BCL2A1, ITGB2, CD40, COX5A, SEC23B, MSANTD3, LIPG, ORC1, FGD5, SMTNL1, ADGRF3, FGL1, SPRR1B, PDLIM4, CD72, GAL, PALMD, CTSC, CLDN5, C16orf95, KCTD19, SBSN, CD300LG, ISLR, HAVCR2, MMP1, AZGP1, TNFSF15, CYP2S1, THSD1, SLC7A11, ZWINT, LMNB1, LGMN, FFAR3, RTN4RL2, CA6, KCP, PTN, IL18, CCL19, WDR62, SERPINB2, GINS2, SLC2A5, COL2A1, C1QB, CAPN3, PTGFRN, PTGES, ABHD16B, FYB1, ARAP3, BLNK, TMPRSS9, SLC38A8, VMP1, CDCA7, SH2D2A, CKMT1A, UBD, NMNAT2, SFRP2, SEC14L3, MYOM3, COQ7, MATK, SPOCK2, CRELD2, SMPDL3A, KLC4, FOXF1, RHBDF2, TMEM138, TK1, LIMS2, MREG, CYCS, ITGAX, FAM162B, KCNC3, PARVG, CLSPN, GMPPB, VCAN, HK2, RAD54L, KIF2C, IGSF6, E2F8, IL7, UCHL3, HAMP, BCL3, LAMA1, VTN, TNFAIP3, TLR4, PSMB10, CDKN3, FCN3, NFE2L3, NOTUM, PDIA6, FCGR2A, SEL1L3, PPM1H, EGR2, PPP1R14D, AMT, ITGB4, PLA1A, MSR1, TMEM132B, TEF, CCR2, PLEKHB2, CEACAM5, KLHL6, RUNX1, SLC67A2, NDUFAF4, AURKA, PBK, RMI2, LTC4S, EBI3, PAMR1, PKM, KLF15, NOCT, PRDX1, CAB39L, LAMB1, TIGIT, CLDN1, PRDX4, SRPRB, PSMD14, CDCA3, P2RY6, MRPL15, ADM2, UBE2T, TFRC, MAPK11, MYBPC2, FCAR, MISP, CD83, FTH1, SLC31A2, TIMP1, LYRM9, NLGN4X, NCAPG, TEDC2, GPR35, ADCY1, AK4, HVCN1, GNAO1, CXCL17, ARHGEF40, SBNO2, ADAM12, CALHM6, PLAAT4, HP, CCNF, SLIT1, AMIGO1, COTL1, APOBEC3C, TPBGL, EAF1, TMEM144, EGR3, MGLL, MYOC, SMPX, OLFML2B, SLC31A1, ICAM1, KRT16, NEURL3, SPAG5, LYN, SRXN1, CHST11, MS4A2, FBXO4, CKAP2, IL1R2, CPXM1, TIGAR, SLAMF1, LPXN, SUCNR1, LRRC15, MYH7B, CD200R1L, TSC22D3, MUC13, DUSP2, NPR2, MMP7, MXRA5, CLEC3B, CD84, SLC16A10, ITGA3, SPATC1, PTK2B, CACNA1G, PLK1, DYRK3, IGFALS, LRRC55, PRG4, SLC26A9, CCL7, GTSE1, ADIRF, F13A1, HMGB3, MYL3, DHRS4L2, IL12RB1, TTC39C, PRRG3, PDE7B, MAP4K2, IL21R, KLHDC7B, SEC14L2, SLC37A2, SDK2, RBP5, SLC16A1, CYP1B1, ZC3H12A, MRPS22, GPAT3, PLPPR1, IL1A, DNASE2, ADAM33, SLC7A5, CHIT1, P2RY13, KIF20A, TIFAB, LAG3, MCM3, AGO2, TREML2, RIOX2, IFI30, NDC80, KIF23, CDC25C, TNFRSF4, CHRDL2, SLC2A6, SLC60A1, TMEM139, KCTD14, STEAP1, CTDSPL, E2F1, SV2A, ARNT2, IFI27, TFEC, ARID3A, MELTF, CLDN2, NEK3, MAST1, EXTL1, OLFM2, OAS1, PANX1, CH25H, GDF15, PFKP, CYB561A3, APOBEC3B, TTYH2, FOXA3, LMOD1, MPP1, MMP24, CPA3, TUB, LIPM, SCNN1D, TSPAN9, LPIN3, CTSB, ST8SIA5, ETV6, SLC30A3, ITLN2, GPR65, HILPDA, ADAP2, GABRE, MAFB, EFCC1, PTX3, CXCR6, POU6F1, SAMSN1, FUCA2, CTHRC1, SPCS3, NIM1K, DCSTAMP, FBXW10B, CIITA, ADAMDEC1, WNT7A, BAIAP3, E2F2, GCK, TMT1B, PSME2, TSPO2, CTSK, FAM131B, BHLHE23, CLEC7A, SERPINA1, IL2RG, SNX20, ITPRIPL1, DOK3, ERO1A, SPRED3, JUNB, COXFA4L3, TFR2, CLIP3, BMAL2, CD53, PCP4, TNFSF11, APOL2, HTR1E, ADA2, EPOR, LTBP4, TCTN2, C1R, RFK, ZNF267, HSPA12B, CXCL6, ANKRD22, SLPI, UPK3A, MXI1, ST6GALNAC3, HNF1B, FOXO4, CENPF, CLDN18, LRP8, SEMA4A, CDX1, IGLL5, CTSA, RAD51, PPIL1, CD300LD, SCIMP, PRSS2, CLN8, KPNA2, CTSH, TREM2, DMTN, SERPINA3, LRRC59, TTC39B, CDC6, SLCO4A1, DCTPP1, RABL3, PLXNB3, MAPT, LTF, SLC9A7, ADGRG5, KMO, PI3, GJC2, GSG1, IRF8, CCL3, HMOX1, MCM6, SERPINF2, BIRC3, FCRL6, TNXB, BEND7, EPHX1, FGF9, LRG1, LYPD3, NDRG2, TRPM5, CD86, C5orf46, MPEG1, MTCH2, ETHE1, MZF1, RBM28, WDHD1, ALAS1, FGFR4, UPK3B, SERPINE1, LMNB2, OSTC, GJA5, BATF, HID1, APLNR, SLAMF8, NPL, VIPR1, GRB7, MMP9, RAMP2, GCH1, RHEX, HAPLN3, IL4R, MYOZ1, ADAMTS4, CFAP221, RGS10, NLRP3, CIROZ, LAMB2, LMCD1, CTSL, CHI3L1, LAT2, DIPK1B, CEP55, IFITM10, ANLN, GRAMD1B, TTF2, SPC24, STX1B, MCM5, CD80, SNAI1, CCL8, FBLN5, PGAM1, NIN, AGER, STAR, ICOS, SYNGR1, MZB1, DYRK4, PTAFR, TRPM6, RASL12, SGK3, KIF11, POLQ, TFF1, CAV1, SLC17A9, TYMS, TOP2A, LITAF, CTSZ, CTLA4, NOTCH4, SLC49A3, SAA2, LIF, OASL, CYP27B1, PLAC8, SLC1A5, PSTPIP2, IL17A, GBP2, BHMT2, GNPDA1, IL18RAP, ENTREP2, ITGAM, C3orf18, ZBTB32, TICRR, ARHGEF28, SFN, COL9A1, SEMA3B, LAP3, SH2D3C, SOCS1, LRP4, CLDN10, GABBR1, IL22RA1, BHLHE40, FAXDC2, MROH7, PCOLCE, KLK8, HSPA9, WNT3, PKDCC, TSPAN10, CCL13, CBX7, CDH18, IL12RB2, STIL, MCM2, MYBPHL, EDA, MMP14, MCM4, ACKR1, CHAF1A, CKS2, TNFSF13B, SNX8, PLEKHD1, KCNQ4, FAM228B, ORC6, CYS1, CHST1, MYBL2, UPK1B, MMP12, IDO1, RRM2, IKBKE, RGS16, AGRN, CDKN1C, CCNB1, ZNF185, TRIM63, MCM10, LTA, SYT7, ACOD1, C3, RYR1, IL4I1, RAB42, KLHDC9, FANCI, EZH2, SEC11C, TDRD10, CSAD, NXF3, SYNDIG1, PKMYT1, CFB, FAM110B, PCDH12, CXCL13, CKAP4, BNIP5, NUSAP1, SYNPO2L, ADAMTS14, ZNF488, PDSS1, DUSP1, C1QTNF1, CX3CL1, ADORA2B, PCOLCE2, TMEM200B, SLC2A1, S100P, TMEM25, C11orf96, KIF18B, DOCK10, ABLIM3, MOB1A, CASQ2, EARS2, MSC, GNAZ, GPNMB, RTN4RL1, DBP, DLL4, BRCA2, ZNF541, CLEC6A, TGFBI, LGALS3, SPSB1, ZNF853, PAICS, FNDC5, SPP1, S1PR2, ADAM28, KCNK13, OCSTAMP, FGGY, SP6, SGO1, IL10, SFRP5, APOL6, LACTB, MYRF, LILRA4, SLAMF7, FCRLA, PVALB, BID, PI15, PTGER1, SLC16A11, KIF15, PDK2, CDCA2, CDCA5, LIMK1, DLGAP5, THBS1, SH3PXD2B, NCAPH, HASPIN, CLIC3, SLC2A3, BRI3BP, TNFRSF18, POLE, FGF18, PPP1R1B, TTR, PLEK, IRF7, LYSET, LMNTD2, NOVA2, STEAP3, APBB1, CBX5, UBE2C, UHRF1, NYNRIN, HAS2, VDR, PLLP, TMED10, TRIM29, BEX1, TPRG1, MS4A4A, CXCR5, CDC20, RHOH, IL17RE, CCL22, INHBA, TUBB3, PRR36, FAAH2, FERMT3, SAPCD2, TRAF3, IDO2, TPX2, TNIP3, JUP, TPPP3, IL26, PHLDA2, GSDME, KYNU, CLEC4D, PIK3CG, TMEM100, SLC6A3, LMO4, ACVRL1, CD3D, CCL2, GDPD5, BHLHA15, EPOP, TNFAIP6, LAMA5, GPR137B, RAC3, MEGF6, TNNT1, ROS1, HSPA5, HIVEP3, EZH1, HELLS, UPK2, CTSV, RASGRF1, ADTRP, M1AP, WDR76, EXO1, IHH, PPIF, HDAC11, PTGS1, KLK4, FPR3, IGF1, PLA2G2D, RGS6, PRMT8, CLCA1, KIFC1, KNTC1, RAB32, BDKRB1, ARRDC4, CCL26, HJURP, CCL20, CCL17, DNMT3L, GRK5, APOC2, KCNN4, APOBEC3A, EVPL, CDC25A, SLC29A3, SAP30, IL15RA, GPR25, DENND2D, TMEM132D, PPA1, WARS1, GALNT6, LARP6, GPX2, CPM, CDKN1A, WDFY4, CAV2, TMPRSS4, FOXP3, HLA-DMB, HLA-DRA, CYP4B1, CSPG5, BMX, SKA1, PALM3, MAB21L4, SLC39A14, CMA1, ZBTB4, CENPA, TNF, IL6, IL22, HOOK3, MCF2L2, PLBD2, ATP6V1B2, ADAD2, IL1B, BUB1B, COL1A1, CD38, BAIAP2L2, PIF1, CPAMD8, MYBPH, SIGLEC1, SIGLEC15, SLC43A2, SOX13, STAT1, PDXK, FEN1, PLA2G6, DHFR, NRIP3, RELB, PDCD1, TMEM178A, CCR1, CAMK2N1, MPZL1, UCP2, GLP1R, DPP4, PIK3IP1, GLRX, RND1, CSF1R, CHRNA2, TTC36, PDIA2, FXYD6, CCNE1, ERCC6L, ERICH5, NTNG2, GSDMC, CCDC190, CLEC4A, TRPM2, LHFPL2, ADRB3, SLC22A15, UBE2L6, PLA2G5, YBX2, NEIL1, DUOX2, MYL7, VSIG1, ENO1, HSD17B2, ZNF219, IL36RN, RNF19B, PRTN3, CTSD, CXCL11, SLC26A4, ECM1, PTTG1, SERPINB10, LRRC36, ACSL1, NUF2, NXPH3, RHOU, ABCG1, HSPB2, TPRX1, ITGB6, PTPRN, SGK1, ALOX15B, CD274, SORD, PLGRKT, MYC, AKR1A1, HSD11B1, TYMP, PCLAF, FAHD1, TMED3, FOXM1, SOCS3, ALDH1L1, TM4SF19, C1orf115, SCAMP5, TREML1, IQGAP3, GNA15, FMOD, MTHFD2, LCP2, LRRN4, KLC3, CCL1, PNP, KIF4A, TMEM191C, PRC1, TROAP, SLC25A25, CENPW, SLCO2B1, DMKN, IER3, EPS8L3, MYZAP, APOBEC3G, CREB3L1, CHAC1, NOL6, ABTB3, CSF2RB, TLR1, WDR12, UIMC1, CXCL8, PLA2G2A, PIGR, KIF26B, CCR5, C1S, SULF2, CYP17A1, CYBB, HAP1, RAI2, EGLN3, PGBD1, BUB1, TLR2, PER1, TMPRSS3, GJB2, PGPEP1, CHI3L2, KCNK3, GFRA1, SPDEF, CD33, BASP1, MKI67, JAK3, TRAF1, CDT1, SLC1A2, SERPINB1, DHDH, CTSF, TTC16, RASSF4, CEACAM1, CAPN13, RDM1, MELK, GPR84, SLC1A4, LIPA, HYAL2, GLDN, PIM1, RRAGD, ODF4, DUSP9, ISLR2, HSPB3, CXCL9, TIMP3, ACP2, OVOL1, SPC25, CNTN6, MCTS1, CD3E, TNNC1, PIMREG, ELANE, CASP1, VAX1, OSM, SEPTIN6, SPHK2, FABP4, MYOM1, RIPK2, SAA1, DDX31, SOX8, NCALD, GK, PTPN2, IL2RA, GPR132, CCDC71L, CORIN, PIP, TCEA2, SNX10, PTPN7, FCRLB, AIPL1, PLAU, CORO2B, PDIA4, EBF4, TRIP13, CD68, AVPR2, DLEC1, PRRT2, NEK6, MUC5B, PDCD1LG2, BIRC5, MMP28, CSF3, RSPH14, CXCL10, LYZ, KCNMB1, STXBP6, LCP1, CCR4, CTSG, CDC45, SYNM, ITIH1, RCN3, SLC16A3, TIPE3, SELE
